Paper: PMC6445055
Source: Rummagene, which extracts columns of genes from supplementary tables. Genes are given as human symbols even where the study used another organism, and not in the table's order.

Column: fgene-10-00235.nxml--Gene_name
Caption: TMEM of which 9 out of 10 were downregulated in human prostate cancer dataset (**Table 4**)  Genes identified by TRAMP and human overlayTNFSFRPL22EIF4SLC2ALMO2/3KRTRPS21RPS19RPL21NEKPPP1R3GPR15GPR45TMETGM4KLF4LRRN3WNTSPRR1ATMEM
Genes (130): RPL35A, PPIA, RPL28, KLF4, SLC25A19, TMEM170A, SPCS1, UMOD, LMO2, RPL41, SOCS2, RPS17, WNT9A, UBE2E2, EIF4A1, STOML2, VDAC1, ATP5MG, VHL, CRIPTO, MT-ATP8, LASP1, NR1I2, LST1, TMSB10, RPL38, NT5C3A, SPRR1A, MED13L, LRRN3, RPL5, KIR3DL1, DNAJC10, SNRPE, RPL9, UBL5, H1-10, HDAC1, MPO, UBE2H, AMY2B, KRT26, RPS28, TUBB3, MT-ATP6, NIP7, ST6GALNAC1, HAX1, MRPL34, UGT2A3, MAP3K15, ACKR1, RPS8, IFNL3, GPR15, PPP1R3G, CSE1L, MSL2, DPPA2, RPL35, NACA, NPNT, RPL21, RPL29, MRTO4, UBE2N, H3-3A, SP110, YWHAQ, DIMT1, AICDA, RPS15, AMY2A, RPL39, GPR45, RPL10A, MRPS11, COPS9, H3-3B, KRTAP16-1, ALPI, DYNLT2, NPY, UBE2Q2, SP140, EPPIN, BEGAIN, IFIT1, EIF1AD, TOX4, LYNX1, RPL30, H2AZ1, GMCL1, AOC3, GKAP1, MAL2, RPL34, UBE2D3, LDHA, RPL23, RPL37, PMP22, RPL7, RPL7A, LEFTY2, PNLDC1, CRLF1, VDAC3, NEK2, PFDN6, RPL31, TGM4, RPL27, GMCL2, LUZP4, PPIH, UQCRB, SOSTDC1, RPL22, LSM12, RPL17, RPL23A, MRPL23, KIR3DL2, TNFSF10, CNEP1R1, ARCN1, ARFGAP2, IL24

Column: fgene-10-00235.nxml--Genes_name
Genes (11): LRRN3, PPP1R3A, KLF4, RPL21, GPR45, TGM4, GPR15, SPRR1A, RPL22, RPS19, RPS21
